Paper: PMC8072034
Source: Rummagene, which extracts columns of genes from supplementary tables. Genes are given as human symbols even where the study used another organism, and not in the table's order.

Column: mmc2.xlsx-final_markers_10x-Unnamed_1
Caption: did not successfully exit the cell cycle and failed to initiate the reprogramming process (**Table S1**)  Table S1. Differentially Expressed Genes for Each Cluster in Droplet-based scRNA-seq Data
Genes (1807): ABCA13 ABCA3 ABCA4 ABCA7 ABCB6 ABCC9 ABCG1 ABHD12B ABHD17C ABLIM1 ABLIM2 ABR ABTB3 ACADSB ACCS ACHE ACKR3 ACOT4 ACP3 ACP5 ACP6 ACSF2 ACVR2B ADAM19 ADAM21 ADAM23 ADAMTS5 ADAMTS8 ADCY5 ADCY7 ADGB ADGRB1 ADGRG1 ADGRL3 ADGRV1 ADORA2B ADRA1D ADRA2A ADRA2C ADRB2 ADTRP AFF2 AFF3 AFG2A AFP AGAP4 AGT AGXT AHCYL2 AHNAK2 AHR AHRR AIM2 AK5 AKAP12 AKR7A3 ALCAM ALDH3A1 ALOX5AP ALPL AMIGO2 AMPD2 AMPH ANG ANGPT1 ANGPTL1 ANK1 ANK3 ANKRD18B ANKRD35 ANKRD44 ANKRD65 ANLN ANO4 ANO8 ANOS1 ANP32E ANXA3 AOX1 AP1S3 APBA1 APBA2 APLN APOA1 APOBEC3B APOBEC3H APOL1 APOLD1 AQP3 ARFGEF3 ARHGAP11A ARHGAP11B ARHGAP18 ARHGAP31 ARHGAP42 ARHGAP9 ARHGDIB ARHGEF28 ARHGEF3 ARHGEF39 ARHGEF6 ARL9 ARPP21 ARTN ASB5 ASCL1 ASCL2 ASF1B ASIC2 ASPA ASPM ASPNAT ASRGL1 ASTN1 ATAD2 ATAD5 ATF3 ATG16L2 ATG9B ATOH8 ATP2A3 ATP2B3 ATP6V0E2 ATP6V1B1 ATP8A1 ATP8B1 ATRIP AUNIP AURKA AURKB AURKC B3GALT2 B3GNT2 B3GNT7 B4GALT6 BAALC BACH2 BAIAP2L1 BARD1 BARX1 BATF3 BCAR3 BCAS1 BCL2 BCL2L12 BCL2L15 BCL7A BCR BEX1 BEX2 BHLHE22 BHLHE41 BIRC5 BLM BLNK BMAL2 BMF BMP3 BMP6 BMP7 BMPER BNC2 BOC BOLA2 BORA BPIFA2 BPIFB4 BRCA1 BRCA2 BRI3BP BRINP2 BRIP1 BRME1 BST2 BTBD17 BTD BTG2 BTN2A2 BUB1 BUB1B C11orf87 C11orf96 C17orf67 C18orf54 C19orf81 C1QL1 C1QTNF1 C1QTNF2 C1QTNF3 C1orf115 C1orf167 C1orf226 C1orf94 C20orf204 C21orf58 C22orf15 C2CD4A C2CD4B C3 C4orf46 C5 C5AR2 C5orf34 C6orf141 C7orf57 C9orf40 CA12 CA5B CABP7 CACNA1C CACNA1H CACNA2D2 CACNB4 CACNG4 CADM1 CADM4 CALB2 CALCA CAMK1D CAMK2B CAMK2N2 CAP2 CARMIL1 CASP10 CAV3 CAVIN2 CBLN2 CBX2 CCDC125 CCDC138 CCDC15 CCDC150 CCDC157 CCDC18 CCDC3 CCDC34 CCDC69 CCDC74A CCDC74B CCDC77 CCDC88C CCDC9B CCK CCN2 CCNA2 CCNB1 CCNB2 CCNE2 CCNF CCNJL CCNO CCSAP CD14 CD274 CD36 CD38 CD70 CD72 CD74 CD82 CD9 CDA CDC20 CDC25A CDC25C CDC45 CDC50B CDC6 CDC7 CDCA2 CDCA3 CDCA4 CDCA5 CDCA7 CDCA7L CDCA8 CDH2 CDH22 CDH24 CDH4 CDHR1 CDK1 CDK15 CDK2 CDK5R2 CDKL2 CDKN2C CDKN3 CDON CDT1 CEACAM16 CELF2 CELF4 CELSR1 CELSR2 CEMIP CEND1 CENPA CENPE CENPF CENPH CENPI CENPK CENPL CENPM CENPN CENPO CENPP CENPQ CENPU CENPW CEP128 CEP135 CEP152 CEP250 CEP295 CEP55 CEP70 CEP72 CEP76 CEP78 CEP97 CES3 CES4A CFAP119 CFAP157 CFAP251 CFAP58 CFAP91 CFB CFI CGA CGAS CHAC2 CHAF1A CHAF1B CHD7 CHGB CHN2 CHODL CHRD CHRDL1 CHRDL2 CHRM2 CHRNA1 CHRNA3 CHRNA5 CHST1 CHST13 CHSY3 CHTF18 CILP CIMAP1B CIP2A CITED1 CITED4 CKAP2 CKAP2L CKS1B CLCA2 CLCF1 CLDN1 CLDN5 CLGN CLSPN CLSTN2 CLSTN3 CLUL1 CMKLR2 CMPK2 CMTM8 CNIH2 CNN1 CNTN1 COL19A1 COL27A1 COL4A4 COL6A5 COL6A6 COL8A1 COLEC11 COLGALT2 COQ2 CORO2A CORO7 CP CPAMD8 CPAP CPED1 CPM CPNE4 CPNE5 CPNE9 CPO CPPED1 CPXM2 CRACR2B CRADD CRIM1 CRIP1 CSE1L CSF3 CSPG5 CSRP2 CST1 CTPS1 CTSS CTSV CUBN CUZD1 CWF19L1 CX3CL1 CXADR CXCL10 CXCL13 CXCL16 CXCL5 CXCR4 CYB5D1 CYP1B1 CYP24A1 CYP26A1 CYP3A7 CYP7B1 DAAM2 DAB1 DACH1 DAPK2 DAPL1 DBF4 DBF4B DBNDD1 DCK DCLK2 DCLRE1B DCUN1D2 DDC DDIAS DDIT4L DDR1 DDX11 DEPDC1 DEPDC1B DEPP1 DGAT1 DGAT2 DGKB DGKE DGKG DHCR24 DHFR DHRS11 DHRS13 DHRS2 DHRS3 DHTKD1 DIAPH3 DIO2 DIPK1B DIRAS1 DISP2 DKK1 DKK2 DKK4 DLGAP1 DLGAP5 DLK1 DLL3 DMC1 DMD DMPK DMRT2 DNA2 DNAH11 DNAH12 DNAH5 DNAJC6 DNAJC9 DNALI1 DNER DNMT1 DOCK3 DOCK9 DOK7 DONSON DPF1 DPF3 DPYSL5 DRD1 DRD4 DROSHA DSCC1 DSN1 DSP DTL DTNA DTYMK DUSP10 DUSP15 DUSP2 DUSP4 DYDC2 DYNC1I1 DYNC2I2 E2F1 E2F2 E2F7 E2F8 EBF2 ECEL1 ECRG4 ECT2 EDC4 EDIL3 EDN1 EDN3 EEF1A2 EEIG2 EFCAB11 EFCAB7 EFNA1 EFNB3 EGF EGFL6 EGR2 EHF ELFN2 ELN ELOVL2 EMB EME1 EMP2 ENO3 ENPEP ENTPD3 ENTPD8 EPB41L5 EPCAM EPCIP EPHA2 EPHA3 EPHA4 EPHA7 EPHB1 EPHB6 EPHX4 ERCC2 ERCC6L ERFE ERI2 ERICH5 ERO1B ERRFI1 ESCO2 ESM1 ESPL1 ESYT3 EVA1A EXO1 EXO5 EXOC6 EXOSC2 EYA1 EYA2 EZH2 EZR F11R F12 F2RL1 FABP4 FADS3 FAIM2 FAM107A FAM110A FAM111A FAM111B FAM124A FAM131C FAM167B FAM174B FAM180A FAM184A FAM186B FAM219A FAM221A FAM222A FAM228A FAM241B FAM24B FANCA FANCB FANCD2 FANCE FANCG FANCI FANCL FANCM FAR2 FAT3 FBF1 FBN2 FBXL16 FBXL4 FBXO15 FBXO32 FBXO43 FBXO5 FBXO6 FEN1 FGB FGF13 FGF14 FGFBP2 FGFRL1 FGL1 FGL2 FHAD1 FIBIN FIGNL1 FILIP1 FIRRM FKBP5 FLNB FLT1 FLVCR2 FMN1 FN3K FNDC1 FNDC11 FNDC5 FOXL1 FOXM1 FOXO1 FOXO6 FOXP1 FOXP4 FRAS1 FREM1 FRMD4B FRMD5 FRMPD1 FRMPD4 FRY FRZB FSD1 FSTL4 FSTL5 FTCDNL1 FUCA1 FUT4 FXYD6 FXYD7 FYB1 FZD4 FZD7 FZD8 G0S2 GABBR2 GABRB2 GAD1 GADD45G GALNT14 GALNT16 GALNT18 GALNT9 GAP43 GAREM1 GARIN1B GAS1 GAS2L3 GBP2 GBX2 GCAT GCHFR GCLC GCNT1 GDF7 GDNF GEN1 GFAP GFRA1 GFRA2 GGH GGT1 GINS1 GINS2 GINS3 GJA3 GJB2 GJC1 GK GKAP1 GKN2 GLDN GLYATL2 GMNN GMPPB GNAL GNAT2 GNAZ GNG4 GNG7 GNLY GNRH2 GP6 GPBAR1 GPD1L GPM6B GPR137C GPR156 GPR35 GPR37 GPRC5B GPRC5C GPX3 GRAMD1B GRAMD4 GREB1 GREM1 GREM2 GRIA2 GRIA3 GRIA4 GRIK1 GRIK4 GRIP1 GRK3 GSG1L GTF2A1L GTSE1 GUCA1A GUCY1A1 GYG1 H1-1 H1-3 H1-4 H1-5 H2AC13 H2AC14 H2AC16 H2AC20 H2AC4 H2AX H2BC11 H3C1 H4C11 H4C4 H4C9 HAAO HABP2 HACD1 HAO2 HAPLN1 HAPLN3 HASPIN HAUS2 HAUS6 HAUS8 HBA1 HBQ1 HCST HELLS HES6 HEY1 HGD HHEX HID1 HIP1R HIPK2 HIRIP3 HJURP HK2 HLA-DRA HLF HLX HMCES HMCN2 HMGB2 HMGB3 HMGCLL1 HMMR HOATZ HOMER2 HOXA4 HP HPX HRC HRH1 HSD11B2 HSD17B2 HSPA12A HSPB3 HSPB7 HSPB8 HSPBAP1 HTR2B HYKK HYLS1 ICAM1 ICAM5 ID1 ID2 IGDCC3 IGF2 IGFBP1 IGFBPL1 IGFLR1 IGFN1 IGSF1 IGSF21 IL17D IL17RB IL1A IL1B IL1R2 IL1RN IL21R IL24 IL2RB IL33 IL33R IL4R IL6R IL7 INCENP INHBB INO80C INPP5K INSC INSIG2 INSM1 INSYN2A INSYN2B IP6K3 IPO11 IQGAP3 IQSEC3 IRAG1 IRAK3 IRX6 ISG20 ISLR ISLR2 ITGA11 ITGA2 ITGA6 ITGA7 ITGA8 ITGA9 ITGB3BP ITGB8 ITGBL1 ITM2A IZUMO4 JAG2 JCAD JPH1 JUP KANK1 KANK3 KAT2B KCNA3 KCNAB2 KCNB1 KCNF1 KCNJ12 KCNJ2 KCNJ5 KCNJ6 KCNK1 KCNK15 KCNK6 KCNMA1 KCNMB2 KCNN3 KCNQ1 KCTD16 KCTD19 KDM7A KHDC1L KHK KIAA1217 KIAA1958 KIF11 KIF13B KIF14 KIF15 KIF17 KIF18A KIF18B KIF19 KIF1A KIF20A KIF20B KIF22 KIF23 KIF24 KIF2C KIF3A KIF3C KIF4A KIFC1 KIRREL3 KIT KLF14 KLF2 KLF5 KLHL2 KLHL29 KLHL41 KMT5C KNL1 KNSTRN KNTC1 KRT18 KRT8 KRTAP17-1 KRTAP3-3 KYNU L3MBTL3 LAD1 LAMA1 LAMA5 LBH LBP LBR LCN1 LCN12 LCNL1 LCP1 LDHD LDLRAP1 LGALS8 LGI2 LGR4 LHCGR LHX2 LIF LIFR LIG1 LIMK1 LIMK2 LIMS2 LIN9 LIPG LMCD1 LMNB1 LMNB2 LMO1 LMO3 LNX1 LONRF2 LOX LPAR3 LRP2BP LRP4 LRP5 LRR1 LRRC15 LRRC17 LRRC2 LRRC4 LRRC45 LRRC4B LRRC61 LRRCC1 LSM14B LTBP2 LTK LURAP1L LXN LY75 LYG2 LYPD1 MACC1 MAD2L1 MAL2 MAMDC2 MAN1C1 MANSC1 MAP3K1 MAP7D2 MAPK8IP1 MAST1 MAST4 MASTL MATCAP2 MATN2 MATN3 MB MBOAT1 MCAM MCCC1 MCF2L MCF2L2 MCHR1 MCM10 MCM2 MCM3 MCM4 MCM5 MCM6 MCM7 MCM8 MDC1 MDGA1 MEGF9 MELK MERTK MESP1 MET MEX3D MFAP3L MFSD6 MGAT5 MGAT5B MGP MICAL2 MINAR2 MIS18A MIS18BP1 MKI67 MLF1 MLPH MLXIPL MMP1 MMP10 MMP15 MMP23B MMS22L MND1 MNS1 MPP3 MPV17L2 MRAP2 MRE11 MSC MSH2 MSH6 MSI2 MSX1 MSX2 MT1G MT3 MTCL1 MTFR2 MTSS1 MTURN MVB12B MXD3 MXRA7 MYB MYBL1 MYBL2 MYEF2 MYO1E MYO5B MYRF MYRIP MZT1 NAAA NANOS3 NAT16 NAV2 NCAM1 NCAM2 NCAPD2 NCAPD3 NCAPG NCAPG2 NCAPH NCAPH2 NDC1 NDC80 NDP NEFM NEGR1 NEIL3 NEK2 NEMP1 NET1 NETO2 NEURL1B NEUROD4 NFAM1 NFE2L3 NFIB NHERF1 NHSL3 NINL NIPA1 NIPAL3 NKAIN1 NKAIN4 NKD1 NMB NME9 NMI NMNAT2 NMNAT3 NOL4 NOSTRIN NOTCH3 NOTO NPB NPM2 NPNT NPPA NPR3 NPTX1 NPTX2 NPY NR0B1 NR2C2AP NR3C1 NRCAM NRG2 NRGN NRP2 NRROS NRXN1 NSD2 NT5C3A NT5M NTHL1 NTN5 NTRK2 NTRK3 NUDT1 NUF2 NUP107 NUP210 NUP35 NUP37 NUSAP1 NXNL2 OAS2 OASL ODAD3 OGDHL OGN OIP5 OLFML2A OMG OR51E1 ORC1 ORC6 OSBP OSBPL10 OSBPL3 OSGIN2 OTUD3 OTX1 OXCT1 OXTR P2RX7 P2RY14 P4HA3 PABIR3 PADI2 PAK5 PALM2AKAP2 PALMD PAQR3 PAQR4 PARD6A PARP2 PARPBP PASK PAX6 PCDH12 PCDH17 PCDHB12 PCK1 PCLAF PCLO PCOLCE2 PCP4 PCSK1N PCSK2 PCSK6 PCYT2 PDCD1LG2 PDE9A PDGFA PDGFD PDK1 PDLIM5 PDZD7 PDZK1 PDZRN3 PECR PF4 PGBD3 PGBD5 PHACTR3 PHF10 PHF19 PHKA1 PHLPP2 PHYHIPL PI15 PIF1 PIK3IP1 PIMREG PITPNM2 PKDCC PKMYT1 PLA1A PLA2G2A PLAAT3 PLAT PLCB4 PLCXD1 PLD5 PLD6 PLEKHB1 PLEKHD1 PLEKHM3 PLK1 PLK4 PLN PLPP4 PLPPR4 PLXDC1 PLXDC2 PLXNA3 PLXNA4 PLXNC1 PM20D2 PMEL PMEPA1 PNMA8A PNP PNPLA7 POC1A PODXL PODXL2 POLA1 POLA2 POLD1 POLD3 POLE POLQ POPDC1 POPDC2 POU3F2 PPM1H PPP1R13L PPP1R14C PPP1R1C PPP1R3B PPP1R3F PPP1R3G PPP2R3B PPP4R4 PRAG1 PRC1 PREX1 PREX2 PRIM1 PRIM2 PRIMPOL PRKAG2 PRKAR2B PRKCD PRKCH PRKD1 PRL PRLR PRODH PROK1 PRPS2 PRR11 PRR15 PRR5L PRRG2 PRSS3 PSCA PSMC3IP PSRC1 PSTK PSTPIP1 PSTPIP2 PTCHD1 PTGER1 PTGER2 PTGER3 PTHLH PTK2B PTPN3 PTPRD PTPRE PTTG1 PTX3 PVR PXDNL PXMP2 RAB15 RAB20 RAB26 RAB37 RAB3B RAB3C RACGAP1 RAD18 RAD51 RAD51AP1 RAD54B RAD54L RAI2 RALGPS2 RAMP1 RAP1GAP RAP1GAP2 RAPGEF4 RAPGEF5 RARRES1 RARRES2 RASD2 RASEF RASGRF1 RASGRP2 RASGRP3 RASL10A RASL10B RASL11A RASL11B RASSF3 RASSF6 RASSF7 RBBP8 RBM24 RBM47 RBP7 RCAN1 RCBTB2 RDH10 RDM1 RECQL4 REEP2 REEP4 RELT REM1 REN RENBP RERG RET RFC2 RFC3 RFC4 RFC5 RFLNA RFLNB RFWD3 RGCC RGL1 RGL3 RGMA RGPD8 RGR RGS11 RGS16 RGS2 RGS20 RGS4 RHBDF2 RHCE RHEBL1 RHOBTB1 RIMS2 RIMS3 RIN2 RIPK4 RIPOR2 RLN1 RMI1 RMI2 RNASE4 RNASEH2A RND2 RNF128 RNF207 RNF208 RNF34 RPA1 RPA3 RPH3A RPH3AL RPS6KA2 RPS6KA3 RPS6KA5 RRM1 RRM2 RSAD2 RSPH4A RSPO1 RTBDN RTKN2 RTL5 RTN4R RTN4RL1 RTN4RL2 RTP4 RUBCN RUBCNL RUMY3 RUMY4 S100P SACK1D SAMD12 SAP30 SAPCD2 SASS6 SBSN SBSPON SCAMP5 SCAND3 SCARA3 SCG3 SCHIP1 SCN3A SCN7A SCN9A SCNN1B SCNN1G SCRG1 SCUBE1 SCUBE2 SDK2 SEL1L3 SEMA3D SEMA3E SEMA3G SEMA4F SEMA6B SERPINB2 SERPINF2 SERPINI1 SERTAD4 SFI1 SFRP4 SGCA SGK1 SGO1 SGO2 SH3BGR SH3GL2 SHANK2 SHCBP1 SHD SHISA9 SHISAL2B SHMT1 SIM1 SIM2 SIPA1L1 SIPA1L2 SIX1 SKA1 SKA3 SLA SLA2 SLC12A5 SLC12A8 SLC16A6 SLC19A3 SLC1A1 SLC1A2 SLC22A31 SLC24A3 SLC25A19 SLC25A4 SLC25A41 SLC25A48 SLC26A1 SLC26A7 SLC29A1 SLC29A2 SLC2A1 SLC2A10 SLC2A12 SLC2A6 SLC2A9 SLC37A1 SLC38A11 SLC38A4 SLC43A3 SLC44A3 SLC49A3 SLC49A4 SLC4A11 SLC4A3 SLC4A7 SLC5A5 SLC6A15 SLC6A16 SLC6A17 SLC6A6 SLC6A8 SLC7A2 SLC7A4 SLC7A6 SLC9A5 SLC9B2 SLCO2B1 SLCO3A1 SLF1 SLITRK1 SMC2 SMCO4 SMOC2 SNCB SNX22 SORBS2 SORCS2 SORT1 SOX2 SOX5 SOX8 SP5 SPA17 SPACA9 SPAG5 SPARCL1 SPATA2 SPATA9 SPC24 SPC25 SPDL1 SPHK1 SPHKAP SPIN4 SPINT2 SPMIP8 SPNS2 SPOCD1 SPOCK1 SPOCK2 SPP1 SPP2 SPRED3 SPSB1 SPTB SPTSSB SRARP SRD5A3 SRGN SRPK3 SRPX2 SRRM3 SSTR1 SSTR2 ST3GAL5 ST6GAL1 ST6GALNAC2 ST7 ST8SIA5 STAC STAC2 STARD8 STC2 STEAP1 STEAP2 STEAP3 STIL STK33 STMN2 STS STUM STX11 STXBP2 SUCNR1 SULF1 SULT2B1 SUN2 SUSD4 SUSD5 SUV39H1 SUV39H2 SVIP SYCE1 SYCP2 SYNDIG1 SYNE2 SYNGR3 SYNM SYNPO SYNPO2 SYP SYPL2 SYT1 SYT17 SYT6 SYT7 SYTL4 SYTL5 TAC3 TACC2 TACC3 TACSTD2 TAGLN3 TBC1D10B TBC1D19 TBC1D2 TBC1D22B TBC1D4 TBXAS1 TC2N TCF19 TCF21 TDP1 TDRD7 TEDC1 TEDC2 TENM2 TENM3 TENM4 TENT5C TESC TEX11 TEX2 TEX30 TF TFAP2E TFF3 TFPI2 TG TGM2 THBD THEMIS2 THSD4 TICRR TIFA TIMELESS TINAGL1 TIPE3 TK1 TLCD4 TLE2 TLE3 TLL1 TLL2 TLR5 TM4SF1 TM7SF2 TMC4 TMEM108 TMEM132B TMEM150C TMEM151A TMEM169 TMEM176A TMEM176B TMEM200B TMEM217 TMEM221 TMEM25 TMEM260 TMEM273 TMEM31 TMEM38A TMEM52 TMEM59L TMEM61 TMEM63C TMEM71 TMEM97 TMIGD2 TMOD1 TMOD2 TMPO TMPRSS2 TMSB15A TNFSF10 TNFSF11 TNFSF13B TNIK TNMD TNNT2 TNS3 TONSL TOP2A TOP3B TOPBP1 TOX3 TPD52 TPD52L1 TPH1 TPX2 TRABD2B TRAF1 TRAF2 TRAIP TRANK1 TRIB1 TRIM3 TRIM52 TRIM59 TRIP13 TROAP TRPA1 TRPM8 TRPV3 TRPV4 TSHR TSHZ3 TSPAN15 TSPAN18 TSPAN2 TTC31 TTC36 TTC7B TTK TTN TTYH2 TUBA4A TUBG1 TXNRD3 TYMS TYRP1 UBALD1 UBD UBE2C UBE2S UBE2T UCP2 UGT3A2 ULK4 UPK1B UPP1 USP12 USP18 VASH2 VAT1L VAX2 VCAM1 VIT VKORC1L1 VMO1 VNN1 VPS33B VRK1 VSTM2A VSTM2L VTN VWA1 VWC2 VXN WDHD1 WDR62 WDR76 WDR97 WFDC1 WFDC3 WFIKKN1 WFIKKN2 WHRN WNT16 WNT2 WNT9A WRAP53 WSCD1 XRCC2 XRCC3 XYLT1 YEATS4 YPEL1 ZBP1 ZBTB18 ZBTB42 ZBTB7C ZBTB8B ZDHHC14 ZDHHC2 ZDHHC22 ZDHHC23 ZFPM2 ZG16B ZGRF1 ZMAT4 ZMYND10 ZNF124 ZNF177 ZNF257 ZNF273 ZNF280B ZNF354C ZNF367 ZNF469 ZNF488 ZNF492 ZNF519 ZNF682 ZNF695 ZNF714 ZNF724 ZNF726 ZNF730 ZNF738 ZNF823 ZNF844 ZNF85 ZNF93 ZSCAN23 ZWILCH ZWINT

Column: mmc6.xlsx-TFs_CHIP-Table_S5_List_of_Target_Genes_based_on_ChIP-Atlas
Caption: targets of exogenous TFs, with few TFs directly linked to marker genes (Figure 5C, **Table S5**)  Table S5. List of Target Genes Based on ChIP Atlas
Genes (15): ASCL1 FOXA2 FOXP2 ISL1 LHX2 NEUROD1 NR2F1 NR2F2 NR4A2 OLIG2 OTX2 PAX6 PITX3 POU3F2 TF

Column: mmc5.xlsx-final_markers_tc_early-Unnamed_1
Caption: two main trajectories: branch 1 associated with non-neuronal developmental fates (Figures 4E and 4F; **Table S4**)  Table S4. Time-course of Semi-supervised Pseudotime Reconstruction
Genes (295): ABCA10 ABCA7 ABCG1 ACHE ACP3 ACTC1 ADAMTSL4 ADCY4 AFAP1L2 AKR1C3 AMPH ANK3 ANKFN1 APCDD1L APOD AQP1 AQP3 ARHGAP20 ARHGAP42 ASRGL1 ATP6V1G2 AUTS2 BACH2 BMP5 BPIFB4 BTG2 BTN2A2 C11orf87 C11orf96 C1orf115 C2CD4A C9orf152 CA11 CACNA2D3 CAVIN2 CBFA2T3 CCN4 CD274 CDH3 CDK5R1 CDKL2 CDKN1C CELSR2 CEND1 CFD CGNL1 CHGB CHODL CHRM3 CHRNA1 CHRNA3 CHRNA5 CHRNB4 CLCN4 CLCN5 CLDN1 CLDN23 CLIC2 CMKLR1 COL15A1 COL21A1 CORO2B COXFA4L2 CP CPA5 CPT1B CPXM1 CREG2 CRLF1 CSTA CXADR CXCL14 CXCL5 DACH1 DAPK1 DDIT4L DGCR6 DKK2 DLX1 DNAH10 DOK5 DOK6 DPT DRC10 EBF4 ECM2 ECRG4 EDNRA EFCC1 EGFL6 ELOVL2 ENPP4 EPHB1 FAM24B FAT4 FGF10 FGL2 FLRT3 FOXC1 FOXO1 FRZB FSTL3 FSTL5 GABRB2 GADD45G GALNT14 GFRA1 GPD1L GPR162 GPRC5B GPX3 GRIP1 H2AC7 HAS2 HBEGF HEYL HFM1 HGD HHIP HLF HMCN2 HMGCLL1 HOMER1 HS3ST6 HSPB6 HTR2A HTRA3 ICAM5 ID4 IFIT2 IFNE IGF1 IGFBPL1 IGSF8 IL15RA IL32 IL36R INHBB ISM1 ITGA2B ITGA7 ITPRIP KANK4 KCNA3 KCNH1 KCNIP1 KCNJ12 KCNK1 KCNMA1 KCNMB2 KCNQ5 KIF13B KMO LRP1B LRRC17 LRRD1 LY75 LY75-CD302 MAMDC2 MANSC4 MAPRE3 MDGA1 MED12L MEGF11 MERTK MFSD2A MICAL2 MMP10 MMP27 MMP8 MRAP2 MSX2 MYCL MYL3 MYO5B NCAM1 NECTIN1 NETO1 NKAIN4 NPTX2 NPY NR4A2 NRCAM NTRK3 OGN OLFM1 OR4F17 OSR1 PARM1 PAX6 PC PCLO PCSK1 PDE10A PDE9A PENK PGA5 PI15 PIERCE2 PKIA PLCL1 PLCXD3 PLEKHH1 PNPLA7 PPP1R14C PREX2 PROX1 PTGIS PTH1R PTPDC1 PTPRU RAB15 RAB9B RASL12 RBM24 RGS11 RGS16 RHBDL3 RNF112 RNF175 RSPO1 RTL5 RTL9 RUBCNL SAXO5 SCARA5 SCARF2 SCG2 SCG3 SCN7A SEL1L3 SELENOP SEMA3E SEMA4D SERPINI1 SFRP1 SH2D2A SHC2 SIPA1L2 SLC12A7 SLC22A3 SLC24A2 SLC25A4 SLC26A7 SLC38A4 SLC40A1 SLC7A4 SLITRK6 SNED1 SORBS1 SORL1 SPMAP2 SPOCK2 SPON1 SPP1 ST6GALNAC3 ST8SIA5 STRIP2 STXBP5L STXBP6 SULT1C4 SYNDIG1 SYPL2 SYT1 TAC1 TAC3 TDRKH TENM3 TESK2 TGFB2 TGFB3 THBD THBS4 THEMIS2 TINAG TMEFF2 TMEM132B TMEM217 TMTC2 TNFSF10 TNFSF18 TPBGL TPD52 TSPAN11 TSPAN12 TSPAN18 TTC9 TTYH2 UCN2 UNC5D VMAC WNT11 WNT16 XYLT1 ZNF385D

Column: mmc3.xlsx-final_markers_tc_early-Unnamed_1
Caption: were enriched for GO terms related to several developmental lineages (Figures S6H and S6I; **Table S2**)  Table S2. Correlation of Unsupervised Pseudotime Reconstruction of Smart-seq Data
Genes (1497): ABCA1 ABCA10 ABCA6 ABCA8 ABCA9 ABRACL ACACB ACAN ACAT2 ACKR2 ACOT11 ACOT7 ACSL3 ACSM2B ACTB ACTG1 ACTL6A ACTN1 ACTN4 ADAM12 ADAM17 ADAM9 ADAMTS5 ADAMTS9 ADAMTSL3 ADGRL2 ADI1 ADIRF ADK ADM ADRM1 ADSL ADSS2 AHCY AHNAK AHNAK2 AK5 AK6 AKAP19 AKR1B15 ALCAM ALG9 ALPK2 AMIGO2 AMOTL2 AMZ2 ANAPC11 ANAPC15 ANK2 ANK3 ANKH ANKLE1 ANKS1B ANKS4B ANLN ANO4 ANP32B ANXA1 ANXA11 ANXA2 ANXA4 ANXA5 AP1S2 AP2S1 AP3S1 APCDD1 API5 APOA2 APOBEC3B APOD APOE APPL2 APRT AQP1 ARF1 ARF5 ARF6 ARHGAP20 ARHGAP23 ARHGAP28 ARHGDIA ARID5A ARID5B ARIH1 ARL2 ARMC9 ARMCX6 ARNT2 ARPC1A ARPC1B ARPC2 ARPC3 ARPC5 ARSB ARSG ASB4 ASF1B ASGR1 ASPA ASPH ASPM ATIC ATOSA ATOX1 ATP5F1E ATP5MF ATP5PB ATP5PD ATP5PO ATP6V1F AURKA AURKAIP1 AXL B2M B4GALT1 BABAM1 BAD BAG2 BAG4 BANF1 BCAM BCAS1 BCAT1 BCL2L11 BCL2L14 BDKRB2 BEX3 BHMT2 BICC1 BID BIRC5 BLOC1S1 BMP4 BNIP3 BRK1 BROX BST2 BTF3 BTG1 BTG2 BTNL9 BUB1 BUB1B BUB3 C12orf75 C14orf119 C16orf95 C17orf58 C1QBP C1R C1S C1orf226 C1orf54 C1orf56 C4BPB C5AR2 C6orf132 C8orf34 CA5A CACNA2D3 CACNG8 CACYBP CALCRL CALM1 CALM2 CALM3 CALR CAMTA1 CAP1 CAPG CAPN2 CAPNS1 CAPZA1 CAPZA2 CARD10 CARD16 CARHSP1 CAV1 CAV2 CAVIN1 CAVIN3 CBS CBX3 CBX6 CCBE1 CCDC102B CCDC122 CCDC141 CCDC163 CCDC77 CCDC85B CCL2 CCL22 CCL5 CCN1 CCN2 CCNA2 CCNB1 CCNB2 CCND2 CCR4 CCT2 CCT4 CCT5 CCT7 CCT8 CD109 CD302 CD44 CD59 CD84 CD9 CDC123 CDC20 CDC25C CDC37 CDC42EP3 CDC45 CDCA2 CDCA3 CDCA5 CDCA8 CDH1 CDH8 CDK1 CDKL5 CDKN1A CDKN3 CDV3 CEMIP CENPA CENPE CENPF CENPN CENPU CENPW CEP126 CEP55 CFAP251 CFAP418 CFAP97D1 CFD CFH CFI CFL1 CFL2 CFP CH25H CHCHD2 CHI3L2 CHLSN CHRM2 CHST15 CHSY1 CHURC1-FNTB CIB1 CIITA CIROZ CITED2 CKAP2 CKAP2L CKS2 CLDN11 CLDN19 CLEC4C CLEC7A CLIC1 CLIC4 CLK1 CLNK CLSPN CLTA CLU CMKLR1 CNN2 CNOT2 CNOT7 CNRIP1 COA3 COL12A1 COL14A1 COL15A1 COL3A1 COL4A1 COL4A5 COL5A1 COL5A2 COL8A2 COLEC12 COMMD6 COMMD7 COPE COPRS COPS6 COPS9 CORO1C COTL1 COX8A CP CPE CPED1 CPXM1 CRABP1 CREB3 CREB5 CREG1 CRIM1 CRIP1 CRISPLD2 CRYAB CSAD CSE1L CSF2RA CSMD2 CSNK2A2 CSNK2B CSRP1 CSRP2 CSTB CTCFL CTHRC1 CTNNAL1 CTNNB1 CTRC CTSB CTSO CUL1 CUTA CXCL1 CXCL12 CXCL6 CYB5R2 CYB5R3 CYP17A1 CYP1A2 CYP1B1 CYP3A5 CYP46A1 CYSLTR1 CYTH3 DAD1 DAP DBI DCBLD1 DCLK1 DCPH1 DCTN2 DCXR DDAH1 DDHD1 DDT DEF8 DEK DENND5B DEPDC1 DERA DGCR6L DHCR24 DHCR7 DHFR DIAPH1 DIAPH3 DIPK1A DIRAS3 DKK1 DKK3 DLGAP5 DMGDH DNAJB7 DNAJB9 DNAJC21 DNPH1 DOCK4 DOK5 DPEP2 DPP6 DPPA4 DPYSL2 DPYSL3 DPYSL5 DRAM1 DRAP1 DSTN DTL DTYMK DUSP7 DUT DYNC2I2 DYNLL1 E2F4 E2F7 EBF1 EBP ECHS1 ECI2 ECT2 EDNRA EDNRB EEF1A1 EEF1B2 EEF1D EEF1G EHD3 EIF3E EIF3F EIF3G EIF3H EIF3I EIF3M EIF4EBP1 EIF5A EIF6 ELMO1 ELOVL1 EMD EMG1 EMP1 EMP2 EMP3 ENO1 ENTPD1 EPHA10 EPSTI1 ERG28 ESD ESYT1 ETHE1 EVA1A EVA1B EXOC6 EYA1 EZH2 EZR F2RL3 FABP3 FADS1 FADS2 FAM107B FAM13C FAM162A FAM186A FAM20A FAM221B FAM228B FAM241A FANCB FASN FBL FBLN2 FBLN5 FBXW5 FCGRT FCRL2 FDFT1 FDPS FEM1A FEZ2 FGD4 FGF13 FGF5 FGF8 FHL1 FIBP FIS1 FKBP1A FLCN FLII FLNA FLOT1 FLT1 FMN2 FMOD FN1 FNDC1 FNDC3A FNDC5 FOSL1 FOSL2 FOXL2NB FOXM1 FOXN2 FRG1 FRK FRZB FSCN1 FSIP2 FST FTH1 FUT9 FXYD5 FYN FZD6 FZD7 G6PC1 G6PD GADD45GIP1 GALNT16 GAPDH GARIN1A GAS6 GASK1B GBP4 GCNT3 GCNT4 GDI2 GGH GGT6 GINS2 GJC1 GLIPR1L1 GLIPR2 GLRX2 GLRX3 GMPR2 GNAS GNB2 GNG10 GNG5 GNPAT GNPDA1 GOLIM4 GPC3 GPCPD1 GPM6A GPR132 GPR155 GPR176 GPX1 GPX3 GREB1 GREM1 GRK5 GSTO1 GSTT2B GTF2H5 GTF3A GTF3C6 GUCD1 GUCY1A1 GUK1 GXYLT2 GYG1 GYPC H1-5 H2AZ1 H2BC21 H2BC26 H3C2 H4C3 HACD1 HAGHL HAMP HAPLN1 HAS2 HAUS1 HCAR1 HCFC1R1 HDAC4 HDAC7 HDGF HEBP2 HEG1 HERC3 HES1 HFM1 HGF HHEX HIF3A HIKESHI HINT1 HLA-A HLA-B HLA-C HLA-F HMG20B HMGA1 HMGA2 HMGB1 HMGB2 HMGN2 HMMR HNRNPA1 HNRNPA1L3 HNRNPF HNRNPH1 HNRNPL HSBP1 HSD17B2 HSP90AA1 HSP90AB1 HSPA8 HSPB1 HSPB3 HSPB6 HTN3 HTRA3 HYAL4 ID1 ID2 ID3 IDH1 IDH2 IDI1 IFI27L2 IFI44 IFI44L IFI6 IFITM1 IGDCC4 IGF1 IGFBP2 IGFBP4 IGFBP5 IGFBP6 IGSF6 IKZF3 IL1R1 ILK IMP4 INSIG1 IPO5 IQCN IQGAP1 IQGAP3 IRAK1 ITGA4 ITGA6 ITGB1 ITGB1BP1 ITGB8 ITPR1 IZUMO2 JAG1 JOSD2 JPT1 KARS1 KATNAL2 KCNAB1 KCNE4 KCNIP3 KCNJ5 KCNK3 KCNK6 KCNMB4 KCNN2 KCNT2 KCNV1 KCTD12 KDELR3 KHDRBS3 KIAA1328 KIF11 KIF14 KIF15 KIF20A KIF20B KIF22 KIF23 KIF2C KIF4A KLC3 KLF10 KLF6 KLF9 KNL1 KRT18 KRT19 KRT7 KRTAP1-5 KSR1 LAMA4 LASP1 LAYN LBH LDB2 LDHA LDHB LDLRAD1 LGALS1 LGALS3 LGALS3BP LHFPL5 LILRB4 LIMS2 LMCD1 LMNA LMNB2 LMO7 LOC107984876 LRP1 LRP1B LRRC36 LRRFIP1 LRRFIP2 LRTM1 LSAMP LSM12 LSM4 LSM7 LSS LTAP1 LTBP2 LY6K LY9 LYL1 MACIR MAD2L1 MAD2L2 MAF MAF1 MAGEA10 MAN1A1 MAN1C1 MAP1B MAP2K3 MAP2K6 MAS1 MATN2 MAZ MBOAT7 MCF2L2 MCFD2 MCM2 MCM7 MCTP2 MDH1 MDH2 MDM2 MED28 MELK MEST METTL26 METTL5 MFAP4 MIEN1 MIF MIXL1 MKI67 MKX MLLT1 MMAB MMADHC MMP1 MMP2 MMP3 MOBP MOGAT3 MORF4L1 MORN2 MPG MRNIP MROH7 MRPL10 MRPL11 MRPL14 MRPL21 MRPL23 MRPL28 MRPL36 MRPL37 MRPL40 MRPL41 MRPL45 MRPL51 MRPL52 MRPL54 MRPL58 MRPS10 MRPS15 MRPS24 MRPS34 MRPS6 MRTFB MSANTD3 MSMO1 MSN MSRB3 MT-ATP6 MT-ATP8 MT-CO3 MT-CYB MT-ND1 MT-ND2 MT-ND3 MT-ND4 MT-ND4L MT-ND5 MT-ND6 MT1E MT1X MT2A MTCH2 MVD MX1 MX2 MYBL1 MYBL2 MYDGF MYH7B MYL12A MYL12B MYL6 MYL9 MYLK MYLK3 MYO15A MYO1C MYO3B MYOF MYT1L MZT2A MZT2B NAA38 NAALAD2 NACA NADK2 NAE1 NAIP NAP1L1 NAV2 NBEA NCAPD2 NCAPG NCAPH NCKAP1L NCOA1 NCOA7 NDC80 NDNF NDRG2 NDUFA11 NDUFB10 NDUFB3 NDUFB7 NDUFS6 NECTIN3 NEDD8 NEIL3 NEURL1 NEXN NFIA NHERF2 NHP2 NIBAN2 NIFK NKAIN4 NLRP12 NME2 NME4 NOL7 NOP10 NOS1 NOS1AP NPFFR1 NPM1 NQO1 NRCAM NSA2 NSDHL NT5C NT5DC2 NT5E NTAN1 NTM NTMT1 NTRK1 NUF2 NUGGC NUSAP1 NUTF2 NWD1 NXN OAS1 OAZ1 OCIAD2 OGN OPHN1 OPTN ORMDL2 OS9 OSER1 OST4 OXTR P2RY14 P3H2 PAFAH1B3 PAICS PAK1IP1 PALM2AKAP2 PALMD PANO1 PAPPA PARK7 PBX3 PCBP1 PCDHB1 PCID2 PCLAF PCMT1 PCSK1 PCYT2 PDCD2 PDCD5 PDCL3 PDE10A PDE3A PDE3B PDE4B PDE4D PDE6A PDE7B PDK4 PDLIM1 PDLIM2 PDLIM3 PDLIM7 PDZD11 PDZD7 PEA15 PEAR1 PENK PEPD PFDN1 PFDN4 PFN1 PGBD5 PGCKA1 PGF PHB1 PHF19 PHLDA2 PI15 PIGR PIK3R3 PIMREG PIP4K2A PITPNC1 PKIG PKM PLA2G4D PLA2G7 PLAGL1 PLD1 PLD5 PLEC PLEKHA5 PLIN3 PLIN5 PLK1 PLK2 PLLP PLP2 PLPP3 PLS3 PLTP PLXDC1 PMM1 PNPLA6 PNRC1 POC1A POLD2 POLE4 POLR1D POLR1E POLR2E POLR2I POLR2L POMP PPARGC1A PPIA PPIAL4G PPM1L PPP1CA PPP1R14B PPP1R7 PPP2CA PPP2R1B PPP2R3C PPP3CA PPP4C PRC1 PRDX1 PRDX6 PRELID1 PRELID3A PREX2 PRIM1 PROX1 PRR11 PRR16 PRRG4 PRRX2 PRSS23 PRSS27 PSAP PSD3 PSG4 PSG5 PSMA2 PSMA5 PSMA7 PSMB3 PSMB6 PSMC3 PSMC3IP PSMD4 PSMD8 PSMG1 PSRC1 PTCHD1 PTCHD4 PTGDS PTGES3 PTGFRN PTMA PTMS PTPRD PTPRF PTPRG PTPRS PTRHD1 PTTG1 PTX3 PXDC1 PXMP2 PXN PYCARD PYCR1 RAB1B RAB32 RAB34 RAB3B RABAC1 RAC2 RACGAP1 RACK1 RAD1 RAD51AP1 RALB RALGPS2 RAN RANBP1 RARRES1 RARRES2 RASGRF1 RASGRP4 RASSF4 RASSF9 RBM20 RBM6 RDH10 RECK REPS2 RER1 RETREG1 RFLNB RFTN2 RFX8 RGCC RGPD5 RGS22 RHEX RHOA RHOC RHOG RIBC2 RIMS2 RIN2 RIPOR2 RNASEH2A RNF168 RNF180 RNF26 RNF7 RNH1 RNPEPL1 ROBO1 RPA3 RPGRIP1 RPL10 RPL10A RPL11 RPL12 RPL13 RPL14 RPL15 RPL17 RPL18A RPL19 RPL21 RPL22 RPL22L1 RPL23 RPL23A RPL26 RPL26L1 RPL27A RPL28 RPL29 RPL3 RPL30 RPL32 RPL35 RPL35A RPL36 RPL36AL RPL37 RPL37A RPL38 RPL39 RPL39L RPL4 RPL5 RPL6 RPL7 RPL7A RPL8 RPL9 RPLP0 RPLP1 RPLP2 RPS10 RPS12 RPS13 RPS14 RPS15 RPS15A RPS16 RPS17 RPS18 RPS19BP1 RPS2 RPS20 RPS21 RPS23 RPS24 RPS25 RPS27A RPS28 RPS3 RPS3A RPS5 RPS6 RPS7 RPS8 RPSA RRAGA RRAS RRAS2 RRM1 RRM2 RSL1D1 RSPO1 RSPO3 RSU1 RTF2 RTN4 RUNX2 S100A10 S100A11 S100A13 S100A16 S100A3 S100A4 S100A6 SACK1F SAE1 SAG SALL4 SAPCD2 SATB2 SCAND1 SCARA3 SCARA5 SCCPDH SCD SCG2 SCIMP SDC4 SDK1 SDR42E1 SEC14L6 SEC61B SEC61G SELENOH SELENOP SEMA4D SEMA5A SENP7 SERF2 SERINC2 SERPINA10 SERPINB6 SERPINB7 SERPINB9 SERPINE1 SERPINE2 SERPINF1 SERPING1 SESN1 SESN3 SET SETBP1 SEZ6 SEZ6L2 SF3B5 SFI1 SFRP1 SH2B3 SH2D2A SH2D3A SH3BGRL3 SH3BP5 SHCBP1 SHH SHISA2 SHISA9 SIGIRR SIGMAR1 SIK2 SIPA1L2 SIVA1 SKA3 SKP1 SLC15A1 SLC15A2 SLC16A10 SLC1A3 SLC20A1 SLC22A25 SLC24A4 SLC25A1 SLC25A3 SLC25A39 SLC26A7 SLC26A8 SLC30A2 SLC34A2 SLC35F2 SLC38A1 SLC38A11 SLC40A1 SLC43A2 SLC47A1 SLC4A1 SLC51A SLC5A5 SLC7A8 SLC9A4 SLC9A9 SMAD3 SMAGP SMC2 SMC3 SMIM29 SMS SMYD2 SNAP25 SNED1 SNF8 SNRPB SNRPB2 SNRPC SNRPD1 SNRPD2 SNRPD3 SNRPE SNRPF SNRPG SNU13 SNX17 SNX3 SNX6 SNX7 SNX8 SOX4 SPA17 SPAG5 SPARC SPATA6 SPC25 SPIB SPIRE2 SPN SPOCD1 SPON1 SPON2 SPRY1 SPTSSA SQLE SRGAP3 SRI SRP14 SRSF6 SSBP1 SSNA1 SSRP1 SST SSTR2 SSX2IP ST13 STAT2 STAT3 STC2 STING1 STMN1 STOML2 STX10 SUB1 SULF2 SUMO1 SUMO3 SUSD6 SVIL SWAP70 SYDE1 SYNCRIP SYNPO2 SYPL1 SYT1 SZT2 TACC3 TAF9 TAGLN TAGLN2 TALDO1 TAX1BP3 TBC1D2 TBCA TBCB TCF19 TCF23 TCF4 TCIM TECR TENT5C TEX30 TFAP4 TFPI2 TGFB1I1 TGFB2 TGFB3 TGFBR3 THOC7 THSD7A TICRR TIMM13 TIMP3 TINAGL1 TK1 TKT TMC6 TMED4 TMEM100 TMEM106C TMEM123 TMEM126A TMEM144 TMEM147 TMEM160 TMEM200A TMEM212 TMEM213 TMEM236 TMEM237 TMEM47 TMEM97 TMPO TMSB10 TMSB4X TMTC1 TNC TNFAIP3 TNFAIP6 TNFRSF11B TNFRSF12A TNFRSF21 TNFRSF9 TNS3 TOMM34 TOMM6 TOP2A TOX TOX2 TP53INP1 TPGS2 TPI1 TPM1 TPM2 TPM3 TPM4 TPT1 TPX2 TRA2A TRAPPC1 TRAPPC2L TRAPPC3L TRAPPC5 TRIM22 TRIM59 TRIM73 TRIOBP TRIP13 TRNP1 TRPS1 TRPV2 TSPAN10 TSPAN11 TSPO TTK TUBA1A TUBA1B TUBA1C TUBB TUBB2A TUBB4B TUBB6 TWIST1 TXN TXNDC17 TXNIP UACA UBA52 UBE2C UBE2D3 UBE2L3 UBE2N UBE2T UBL7 UBXN1 UCHL1 UCK2 UGDH UHRF1 UNC13D UQCRHL UQCRQ UROS USP39 UTP11 UXT VAMP5 VAPA VASN VAT1 VCAN VDAC1 VEGFC VENTX VEPH1 VIM VPS26A VPS29 VPS35 VWA5B1 WASF1 WASHC2C WASHC5 WBP4 WDPCP WDR1 WLS WNT11 WNT5A WSB1 WTIP WWTR1 YBX1 YIF1B YWHAB YWHAH YWHAQ YWHAZ ZBTB20 ZBTB8B ZC3H11D ZDHHC12 ZDHHC16 ZDHHC2 ZEB2 ZFAND3 ZMAT3 ZNF385D ZNF414 ZNF423 ZNF460 ZNF462 ZNF556 ZNF706 ZNF713 ZNF793 ZNF8 ZNF891 ZNRD2 ZWILCH ZWINT ZYX
